Source: Rummagene, which extracts columns of genes from supplementary tables. Genes are given as human symbols even where the study used another organism, and not in the table's order.

Genes (40): CCDC39 CCDC40 CCNO CFAP298 CFAP300 DNAAF1 DNAAF11 DNAAF19 DNAAF2 DNAAF3 DNAAF4 DNAAF5 DNAAF6 DNAH1 DNAH11 DNAH5 DNAH8 DNAI1 DNAI2 DNAJB13 DNAL1 DRC1 DRC2 DRC4 HYDIN MCIDAS NME8 ODAD1 ODAD2 ODAD3 ODAD4 OFD1 RPGR RSPH1 RSPH3 RSPH4A RSPH9 SPAG1 STK36 ZMYND10
Column: v1.xml-Table_1-Gene_name

Genes (5): CFAP300 DNAAF4 DNAAF5 DRC1 NME8
Column: v1.xml-Table_1-Alias

Paper: PMC6768089
